Source: Rummagene, which extracts columns of genes from supplementary tables. Genes are given as human symbols even where the study used another organism, and not in the table's order.

Genes (10): ACKR2 ALCAM CCL21 CD99 CX3CL1 CXCL12 ICAM1 L1CAM MBTPS1 STAB1
Column: fimmu-04-00433.nxml--LEC_receptor_ligand
Caption: molecules and the models in which they have been investigated are summarized in Table **1**  Summarizing table of the main molecular players described in Leukocyte traffic through LVsCCL21CXCL12S1PD6CX3CL1PECAMICAM-1VCAMCD99L1CAMALCAMPodoplaninJAM-ACLEVER-1Mannose receptorSemaphorin 3A

Paper: PMC3856852
